Gene lists read by software from the paper's tables and supplementary files (Rummagene). Names were converted to human gene symbols, whatever the organism studied; row order is not kept.

Genes (42): HOXB13 IGF1R IL3 IRF4 JUND KATNB1 KCNH1 KIF1A KLF11 LSM6 MAGED1 MAP2K4 MAP3K20 MED27 MEN1 MEPE MOAP1 MYOD1 NF2 NKX3-2 NPHP3 NR6A1 NTHL1 PIAS4 PIGU PTPN6 RAC1 RENBP RIPK3 RNF7 RTN4 SLC6A1 SNAPC5 SNCA SNF8 SP1 TAAR5 TGM3 TONSL VCP XCR1 ZNF443
Column: pone.0123047.s004.xlsx-Table_S3_C5_BP_trt_5_-_trt_0-Unnamed_350
Caption: Romer Biological Process gene set analysis comparing 5 mg/kg morphine (trt5) to control (trt0).(XLSX)  Click here for additional data file

Genes (41): HOXC11 IGF2 IL31RA IRF7 KAT2A KCNH2 KDM5A KIF1B KLF12 LUC7L3 MAP2K7 MED30 MEST METAP1 MOV10L1 NAA10 NFS1 NME1 NME2 NPHS1 NRF1 NUAK2 PIGV PITX2 PTPN7 RAC3 RERG RNF7 RPS3A RUNX1 SLC6A2 SNF8 SNTG2 SNW1 SP100 TACSTD2 TH TOPORS VPS45 XPR1 ZNF443
Column: pone.0123047.s004.xlsx-Table_S3_C5_BP_trt_5_-_trt_0-Unnamed_351
Caption: Romer Biological Process gene set analysis comparing 5 mg/kg morphine (trt5) to control (trt0).(XLSX)  Click here for additional data file

Genes (40): HOXD13 IGSF6 IL4 IRF8 KAT6A KCNH3 KIF1C KLF4 LALBA MAF MAP2K6 MAP3K10 MED4 MGP MPO MRTFB NAA15 NIM1K NME2 NMI NPHS2 NRG1 NUDT1 PIGY PLAGL1 PTPN9 RACGAP1 RGN RPS3A RTKN RUNX3 SLC6A4 SNW1 SOD1 SOD2 SP2 TAS1R1 THBS4 TP53 VPS4B
Column: pone.0123047.s004.xlsx-Table_S3_C5_BP_trt_5_-_trt_0-Unnamed_352
Caption: Romer Biological Process gene set analysis comparing 5 mg/kg morphine (trt5) to control (trt0).(XLSX)  Click here for additional data file

Genes (40): HPCAL4 IKBKG IL5 ITGB2 KAT6B KCNH4 KIF20A KLK8 LAMA1 MAFA MAP3K11 MAPK12 MED6 MKKS MLLT6 MRPS30 NAA16 NLRP12 NOP2 NOTCH2 NPPA NRIP1 OGG1 PIGZ PML PTPRB RAD50 RHAG RTKN RTN4 SAP30BP SLC6A5 SOD2 SOX11 SOX12 SP3 TAS1R2 THY1 TPR VTI1A
Column: pone.0123047.s004.xlsx-Table_S3_C5_BP_trt_5_-_trt_0-Unnamed_353
Caption: Romer Biological Process gene set analysis comparing 5 mg/kg morphine (trt5) to control (trt0).(XLSX)  Click here for additional data file

Genes (40): HRAS IL12RB1 IL6 ITLN1 KAT7 KCNIP2 KIF3B KNG1 LAMB1 MAFF MAP3K12 MAPK8 MED7 MMS19 MRTFB MTCH1 NAA50 NMT1 NOTCH2 NOTCH4 NPPB NSD1 ORM1 PIK3C2A POLR2K PTPRC RAN RHCG RTN4 RUNX3 SART1 SNAI2 SOX12 SOX14 SOX18 SP4 TAS1R3 TIMELESS TRAK1 VTI1B
Column: pone.0123047.s004.xlsx-Table_S3_C5_BP_trt_5_-_trt_0-Unnamed_354
Caption: Romer Biological Process gene set analysis comparing 5 mg/kg morphine (trt5) to control (trt0).(XLSX)  Click here for additional data file

Genes (40): HSD17B3 IL12RB2 IL7 JAZF1 KAT8 KCNJ1 KIF4A KRT18 LAMC1 MAML1 MAP3K13 MAPRE1 MEIS2 MKX MNAT1 MX1 NAE1 NMT2 NOX4 NPAS2 NPR1 NUFIP1 ORM2 PLCE1 POLR2L PTPRD RASA1 RHOT1 RUNX3 SAP30BP SCG2 SNAP25 SOX18 SOX21 SOX3 SPI1 TAS2R14 TINAG TRAM1 XPO6
Column: pone.0123047.s004.xlsx-Table_S3_C5_BP_trt_5_-_trt_0-Unnamed_355
Caption: Romer Biological Process gene set analysis comparing 5 mg/kg morphine (trt5) to control (trt0).(XLSX)  Click here for additional data file

Genes (40): CXCL8 HTATIP2 IL13RA1 JMJD1C KATNB1 KCNJ10 KIF5A KRT4 LCK MAML2 MAP3K2 MCL1 MEN1 MLF1 MNX1 MYEF2 NAGPA NNAT NPM1 NPR2 NR0B1 NUP62 OXSR1 PLOD1 POLR3C PTPRE RBBP4 RHOT2 SAP30BP SCG2 SCIN SNAPIN SOX21 SOX30 SOX8 SPIB TAS2R16 TLE1 TRIP6 XPO7
Column: pone.0123047.s004.xlsx-Table_S3_C5_BP_trt_5_-_trt_0-Unnamed_356
Caption: Romer Biological Process gene set analysis comparing 5 mg/kg morphine (trt5) to control (trt0).(XLSX)  Click here for additional data file

Genes (40): HTT IL17C IL9 JMY KCNIP3 KCNJ11 KIF5B KMT2A LANCL2 LDLRAP1 MAML3 MAP3K3 MDFI MRPL12 MRTFB MYH11 NCSTN NPTN NPY NR0B2 NR4A3 ORC2 PABPC4 PMM2 POLR3G PTPRH RBM14 RIMS1 SCG2 SCIN SEMA4D SNCAIP SOX30 SP1 SPG7 SQSTM1 TAS2R3 TLE2 TRNT1 YKT6
Column: pone.0123047.s004.xlsx-Table_S3_C5_BP_trt_5_-_trt_0-Unnamed_357
Caption: Romer Biological Process gene set analysis comparing 5 mg/kg morphine (trt5) to control (trt0).(XLSX)  Click here for additional data file

Genes (40): IFI16 IL17F ILF2 JUNB KCNJ12 KDM5A KLHL2 LATS1 LGALS1 MAP2K3 MAP3K4 MDM2 MLF1 MMP9 MSTN MYO18A NDUFS4 NPTX1 NR1D2 NR6A1 NSD1 OXER1 PARP1 PNPLA3 POU2F1 PTPRJ RCC1 RPS19 SCIN SEMA4D SERPINB2 SOD1 SOX5 SP100 SPOCK1 SRCAP TAS2R4 TLE3 TRPC4AP YWHAH
Column: pone.0123047.s004.xlsx-Table_S3_C5_BP_trt_5_-_trt_0-Unnamed_358
Caption: Romer Biological Process gene set analysis comparing 5 mg/kg morphine (trt5) to control (trt0).(XLSX)  Click here for additional data file

Genes (40): IFRD1 IL18RAP ILF3 JUND KCNJ15 KDM5B KMT2A KPNA1 LATS2 LGALS12 MAP3K5 MARS2 MDM4 MRAS MTF1 MYOZ1 NEDD8 NPY NR2C2 NRDC NUAK2 PA2G4 PARP3 POFUT1 POU2F3 PTPRM REC8 RPS6 SEMA4D SERPINB2 SERPINB9 SP1 SP2 SPON2 SPRY2 SREBF1 TAS2R43 TMEM176B TRPS1 ZFYVE16
Column: pone.0123047.s004.xlsx-Table_S3_C5_BP_trt_5_-_trt_0-Unnamed_359
Caption: Romer Biological Process gene set analysis comparing 5 mg/kg morphine (trt5) to control (trt0).(XLSX)  Click here for additional data file

Genes (40): IGF1 IL27RA INHA KAT2A KCNJ2 KHDRBS1 KPNA2 LAX1 LGALS9 MAP3K6 MAX MECP2 MLLT1 MSTN MTIF2 NAE1 NEK11 NQO1 NR2E3 NRP1 OGT PABPC1 PARP4 POMGNT1 POU4F1 PTPRN2 RFC1 S1PR3 SERPINB2 SERPINB9 SERPINF1 SP2 SP3 SRD5A2 SREBF2 ST8SIA2 TAS2R5 TNFSF12 TSC1 ZFYVE9
Column: pone.0123047.s004.xlsx-Table_S3_C5_BP_trt_5_-_trt_0-Unnamed_360
Caption: Romer Biological Process gene set analysis comparing 5 mg/kg morphine (trt5) to control (trt0).(XLSX)  Click here for additional data file

Genes (38): IGF2 IL2RA INHBA KAT6A KCNJ3 KLF10 KPNA3 LDB1 LIF MAP3K7 MAZ MEIS2 MLLT6 MSX1 MTIF3 NAIP NEK4 NR2E3 NR2F2 NUDC OXSR1 PAIP1 PCBP4 POMT1 POU4F2 PTPRO RHOA S1PR4 SERPINB9 SFN SP4 SRI ST8SIA4 STAT2 TBL1X TNNI3 TSPO ZW10
Column: pone.0123047.s004.xlsx-Table_S3_C5_BP_trt_5_-_trt_0-Unnamed_361
Caption: Romer Biological Process gene set analysis comparing 5 mg/kg morphine (trt5) to control (trt0).(XLSX)  Click here for additional data file

Genes (37): IGFBP3 IL2RB INHBB KAT6B KCNJ4 KLF11 KPNA4 LDOC1 LITAF MAP3K9 MBD1 MEN1 MMS19 MSX2 MTRF1 NCKAP1 NEK6 NR3C1 NRL NUP62 P4HB PATZ1 PCSK9 POU5F1 PPARGC1A PTPRR RHOF SAA1 SFN SFRP1 SPI1 SST STAT3 TECTA TPD52 UHMK1 ZWINT
Column: pone.0123047.s004.xlsx-Table_S3_C5_BP_trt_5_-_trt_0-Unnamed_362
Caption: Romer Biological Process gene set analysis comparing 5 mg/kg morphine (trt5) to control (trt0).(XLSX)  Click here for additional data file

Genes (38): IGFBP4 IL31RA INS KAT7 KCNJ5 KLF12 KPNA5 LEP LRP5 MAP4K1 MDFI MFN2 MNAT1 MTM1 MXD4 NCR1 NF2 NR5A1 NTF4 PADI4 PAWR PDIA2 POU6F2 PPAT PTPRT RHOJ SELENOS SFRP1 SFRP5 SH3GLB1 SPIB SSTR1 STMN3 SUB1 TENM1 TGFB2 TRAPPC4 UPF1
Column: pone.0123047.s004.xlsx-Table_S3_C5_BP_trt_5_-_trt_0-Unnamed_363
Caption: Romer Biological Process gene set analysis comparing 5 mg/kg morphine (trt5) to control (trt0).(XLSX)  Click here for additional data file

Genes (37): IKZF1 IL6 IP6K2 KAT8 KCNJ6 KLF4 KPNA6 LIF LTA MAP4K2 MDFIC MIA3 MNT MUSK MYBBP1A NDUFA13 NFS1 NR5A2 NTSR1 OPRM1 PAK1 PAX8 PDIA5 PPARD PPOX PTPRZ1 RHOT1 SFRP5 SGPL1 SHH SQSTM1 SSTR2 SUFU TAGLN3 TGFBI TRIM13 UPF2
Column: pone.0123047.s004.xlsx-Table_S3_C5_BP_trt_5_-_trt_0-Unnamed_364
Caption: Romer Biological Process gene set analysis comparing 5 mg/kg morphine (trt5) to control (trt0).(XLSX)  Click here for additional data file

Genes (38): IKZF3 IL6R IRF4 KATNB1 KCNK1 KLF7 KPNB1 LIMA1 LTB MAP4K3 MDM2 MID1IP1 MNX1 MYBPC3 MYC NDUFS1 NHP2 NR6A1 NTSR2 OSM PAK2 PBX1 PDLIM1 PPARG PRG3 PXK RHOT2 SERPINE1 SGPL1 SH3GLB1 SIK1 SRCAP SSTR3 SUPT3H TBR1 TIMM10 TRIM15 USE1
Column: pone.0123047.s004.xlsx-Table_S3_C5_BP_trt_5_-_trt_0-Unnamed_365
Caption: Romer Biological Process gene set analysis comparing 5 mg/kg morphine (trt5) to control (trt0).(XLSX)  Click here for additional data file

Genes (38): IL10 IL6ST ITLN1 KCNIP3 KCNK17 KLF9 KRT18 LST1 LTBR MAP4K4 MDM4 MIF MRPL12 MYCN MYEF2 NDUFS3 NIM1K NRF1 OAT OSMR PAM PBX3 PF4 PPARGC1B PTGDS QSOX1 RICTOR SERTAD2 SH3GLB1 SIAH1 SIRT2 SREBF1 STAB1 SUPT4H1 TFAP2B TIMM13 TSHB UXT
Column: pone.0123047.s004.xlsx-Table_S3_C5_BP_trt_5_-_trt_0-Unnamed_366
Caption: Romer Biological Process gene set analysis comparing 5 mg/kg morphine (trt5) to control (trt0).(XLSX)  Click here for additional data file

Genes (35): IL12B IL7R JMY KCNK3 KDM5A KPNA1 LASP1 LYN MAFB MAP4K5 MECP2 MLF1 MSC MYF5 NF1 NLRP12 NRIP1 PA2G4 PBX4 PINK1 PPIE PRKN PTGES3 RAF1 RND1 SERTAD3 SIAH1 SIVA1 SREBF2 STC1 SUPT5H TGFB2 TIMM8B TWIST1 VAMP3
Column: pone.0123047.s004.xlsx-Table_S3_C5_BP_trt_5_-_trt_0-Unnamed_367
Caption: Romer Biological Process gene set analysis comparing 5 mg/kg morphine (trt5) to control (trt0).(XLSX)  Click here for additional data file

Genes (38): CXCL8 IL17F KAT6A KCNK4 KDM5B KPNA2 LCAT MAGED1 MALT1 MAPK10 MED1 MNT MSL3 MYF6 NF2 NMT1 NRL OLR1 PARP1 PAWR PCBD2 PLA2G2D PQBP1 PTGS1 RBM14 RND3 SFTPD SIVA1 SLIT2 SMAD3 SRPK1 STAT1 STC2 TADA3 THY1 TIMM9 UBB VCP
Column: pone.0123047.s004.xlsx-Table_S3_C5_BP_trt_5_-_trt_0-Unnamed_368
Caption: Romer Biological Process gene set analysis comparing 5 mg/kg morphine (trt5) to control (trt0).(XLSX)  Click here for additional data file

Genes (37): IL18 INHA KAT6B KCNK5 KHDRBS1 KRT7 LDLR MAML1 MAPK11 MED12 MPO MSTN MYH11 MYO6 NFKB1 NMT2 NSD1 OMP PARP2 PCGF6 PCNA PLA2G2E PRDM1 PTPRC RET RNF19A SGMS1 SMAD3 SMNDC1 SRSF10 STAT2 STRN4 TAF1L TIMM8A TRPC3 UNC5C VPS45
Column: pone.0123047.s004.xlsx-Table_S3_C5_BP_trt_5_-_trt_0-Unnamed_369
Caption: Romer Biological Process gene set analysis comparing 5 mg/kg morphine (trt5) to control (trt0).(XLSX)  Click here for additional data file

Genes (38): IL1RAPL2 INHBA KAT8 KCNK6 KLF10 LANCL2 LDLRAP1 MAML2 MAP2K6 MAPK13 MED13 MTERF1 MXD4 MYH3 MYOD1 NFKBIA NNAT NUFIP1 OPA1 PARP3 PDAP1 PDCD4 PLA2G7 PRDX3 PTS RIPK4 ROCK1 SLC12A4 SMNDC1 SNCA SRSF12 STAT3 STX1A TAF6L TMOD2 TRPV2 UPK1A VPS4B
Column: pone.0123047.s004.xlsx-Table_S3_C5_BP_trt_5_-_trt_0-Unnamed_370
Caption: Romer Biological Process gene set analysis comparing 5 mg/kg morphine (trt5) to control (trt0).(XLSX)  Click here for additional data file

Genes (38): IL2 INS KATNB1 KCNK7 KLF11 LATS1 LGTN MAML3 MAPK12 MAPK14 MED14 MTF1 MXI1 MYH6 MZF1 NHERF4 NLGN1 NR4A3 OPA3 ORC2 PARP4 PDF PLAT PREB PYCR1 RNF11 RPS14 SLC1A3 SNCA SOCS2 STAT2 STX1B SUB1 TAF8 TPP1 TULP1 UPK1B VTI1A
Column: pone.0123047.s004.xlsx-Table_S3_C5_BP_trt_5_-_trt_0-Unnamed_371
Caption: Romer Biological Process gene set analysis comparing 5 mg/kg morphine (trt5) to control (trt0).(XLSX)  Click here for additional data file

Genes (37): IL20 INSR KCNMB1 KDM5A KLF12 LDB1 LIN7A MAP2K3 MAPK8 MED16 MXD4 MYC MYH7 NAA15 NLRC4 NSD1 OPN1LW PA2G4 PCMT1 PDGFA PER1 PLG PRKAR1A RARS1 RNF139 RPS6KA5 SLC22A2 SOCS2 SOCS3 STAT3 SUPT16H SYN1 TARBP1 TRAPPC4 TULP2 UPK2 VTI1B
Column: pone.0123047.s004.xlsx-Table_S3_C5_BP_trt_5_-_trt_0-Unnamed_372
Caption: Romer Biological Process gene set analysis comparing 5 mg/kg morphine (trt5) to control (trt0).(XLSX)  Click here for additional data file

Genes (38): IL27 IRAK3 KCNMB2 KL KLF4 LIMA1 LMAN1 MAP3K10 MAPK8IP1 MAPRE1 MED17 MYBBP1A MYH9 MYO16 NAA16 NLRP1 NSUN2 OPN1MW PARP1 PCNP PDGFRA PEX14 PLOD1 PRKCQ RNF14 RPL11 RRP9 SLC22A4 SOCS3 SOD1 SUB1 SUPT3H SYN2 TARBP2 TRIM3 TYR UPK3A XPO6
Column: pone.0123047.s004.xlsx-Table_S3_C5_BP_trt_5_-_trt_0-Unnamed_373
Caption: Romer Biological Process gene set analysis comparing 5 mg/kg morphine (trt5) to control (trt0).(XLSX)  Click here for additional data file

Genes (39): IL3 IRF9 KCNMB3 KLF7 KRT1 LIMD1 LMAN2L MAP3K3 MAPK8IP2 MCL1 MED20 MYC MYL6 MYO18A NANOG NLRP2 NUAK2 OPN1SW PATZ1 PCSK5 PDS5B PFDN5 PLOD2 PRPF6 RNF144B RPL13 RSF1 SLC2A4 SOCS5 SOD1 SON SUFU SUPT4H1 SYN3 TBX10 TRPC5 UBB VANGL2 XPO7
Column: pone.0123047.s004.xlsx-Table_S3_C5_BP_trt_5_-_trt_0-Unnamed_374
Caption: Romer Biological Process gene set analysis comparing 5 mg/kg morphine (trt5) to control (trt0).(XLSX)  Click here for additional data file

Genes (39): CIAO3 IL31RA IRAG2 IRS1 KCNMB4 KLF9 LALBA LITAF MAP3K5 MAPK8IP3 MDFI MED21 MYCN MYL6B NAIP NLRP3 OGT OPN4 PAWR PCSK9 PDZK1 PHB1 PML PSMG4 RNF217 RPL14 SAC3D1 SLC30A5 SOD1 SON SPATA4 SUPT3H SUPT5H SYPL1 TBX19 UBB UBR3 VCL YKT6
Column: pone.0123047.s004.xlsx-Table_S3_C5_BP_trt_5_-_trt_0-Unnamed_375
Caption: Romer Biological Process gene set analysis comparing 5 mg/kg morphine (trt5) to control (trt0).(XLSX)  Click here for additional data file

Genes (39): IL4 KCNN1 KDR KPNA1 LAMA1 LMX1B LRP1B MAPK1 MAPK9 MDM2 MED23 MYEF2 MYO16 NBN NCOA6 NME1 OPRK1 OXSR1 PAX1 PDF PEMT PHF12 PMS1 PTF1A ROCK1 RPL15 SAFB SLC34A1 SON SPATA4 SPHK1 SUPT4H1 SYT1 TADA2A TBX2 UBE3A UNC119 VEGFA YWHAH
Column: pone.0123047.s004.xlsx-Table_S3_C5_BP_trt_5_-_trt_0-Unnamed_376
Caption: Romer Biological Process gene set analysis comparing 5 mg/kg morphine (trt5) to control (trt0).(XLSX)  Click here for additional data file

Genes (38): IL7 KCNN3 KHDRBS1 KPNA2 LAMB1 LRP2 LRRFIP1 MAPKAPK2 MAPT MDM4 MED24 MYF5 MYOD1 NCK2 NDUFA13 NME2 NSD2 OPRL1 P4HB PAX2 PDPK1 PGF PHF21A PMS2 PYCARD ROCK2 RPL18 SASS6 SLC34A3 SPHK1 SRA1 SUPT5H SYT5 TADA3 TBX21 UGT8 USH1C ZFYVE16
Column: pone.0123047.s004.xlsx-Table_S3_C5_BP_trt_5_-_trt_0-Unnamed_377
Caption: Romer Biological Process gene set analysis comparing 5 mg/kg morphine (trt5) to control (trt0).(XLSX)  Click here for additional data file

Genes (38): CXCL8 KCNN4 KLF10 KRT7 LAMC1 LRP3 LTB MARK1 MARK4 MECP2 MED26 MYF6 MYOZ1 NDN NECAB3 NME3 OPRM1 PADI4 PAX3 PGGT1B PHF5A PIM1 PYDC1 RPL18A RPS6KA4 SATB1 SLC40A1 SPI1 SRA1 SRGN TAAR5 TADA3 TAF1A TBX22 UNC5C USH1G WNT1 ZFYVE9
Column: pone.0123047.s004.xlsx-Table_S3_C5_BP_trt_5_-_trt_0-Unnamed_378
Caption: Romer Biological Process gene set analysis comparing 5 mg/kg morphine (trt5) to control (trt0).(XLSX)  Click here for additional data file

Genes (37): INHA KCNQ1 LANCL2 LAT2 LRP8 LTBP4 MARK2 MATK MED27 MEIS2 MYO6 NDUFA13 NEUROD2 NME5 NUCLEOLIN OR1D2 PAK1 PAX5 PHB1 PIAS4 PIM2 PNKP RARB RPL19 RPS6KA5 SCIN SLC4A1 SPINK5 SRGN SST TAF1C TAF1L TBX3 USH2A UTP11 WNT11 ZW10
Column: pone.0123047.s004.xlsx-Table_S3_C5_BP_trt_5_-_trt_0-Unnamed_379
Caption: Romer Biological Process gene set analysis comparing 5 mg/kg morphine (trt5) to control (trt0).(XLSX)  Click here for additional data file

Genes (38): INHBA KCNQ2 KLRB1 LATS1 LCK LRPAP1 LYN MAST1 MAVS MED30 MEN1 MYOD1 NCOA4 NDUFS3 NEUROG1 NOL3 OR1D5 PAK2 PAX8 PHEX PIF1 PLG POLA1 RB1 RPL21 SAE1 SDAD1 SLC4A11 SRGN SST SSTR3 TAF1L TAF6L TBX5 UTP3 UTS2 WNT2B ZWINT
Column: pone.0123047.s004.xlsx-Table_S3_C5_BP_trt_5_-_trt_0-Unnamed_380
Caption: Romer Biological Process gene set analysis comparing 5 mg/kg morphine (trt5) to control (trt0).(XLSX)  Click here for additional data file

Genes (38): IQCB1 KCNQ3 KLRC1 LDB1 LDLRAP1 LRPPRC MAFA MAVS MCTS1 MED4 MFN2 MZF1 NCOA6 NF1 NFAM1 NOTCH1 OR52A1 PAM PBX1 PHKA2 PITX2 PLK1 POLD1 RBAK RPL22 SBF1 SEC23IP SLC5A7 SST SSTR3 STAT1 TAF2 TAF8 TCEAL1 TEK VANGL2 VAX2 WNT5A
Column: pone.0123047.s004.xlsx-Table_S3_C5_BP_trt_5_-_trt_0-Unnamed_381
Caption: Romer Biological Process gene set analysis comparing 5 mg/kg morphine (trt5) to control (trt0).(XLSX)  Click here for additional data file

Genes (37): ELOC IRX4 KCNQ4 KLRD1 LGALS1 LIMA1 LTBP2 MAML1 MBIP MDFIC MED6 MIA3 NAA15 NDUFS4 NF2 NFATC1 NOTCH2 OTOF PBX3 PICK1 PLAGL1 POLA1 POLE PRKN RBBP8 RPL23A SCG5 SLC6A4 SSTR3 STAT1 STK17A TAF5 TARBP1 TFAP2C VCX3A VIPR1 WNT7A
Column: pone.0123047.s004.xlsx-Table_S3_C5_BP_trt_5_-_trt_0-Unnamed_382
Caption: Romer Biological Process gene set analysis comparing 5 mg/kg morphine (trt5) to control (trt0).(XLSX)  Click here for additional data file

Genes (38): ELOA ITGA11 KCNS1 KLRF1 LGALS12 LIMD1 LYST MAML2 MC1R MED1 MED7 MID1IP1 NAA16 NF1 NFATC2 NFKB1 NPM1 OTOR PARN PBX4 PIGA PML POLE2 POU1F1 RBFOX2 RPL24 SENP7 SET SLC9A1 STAB1 STK17A STK17B TAF5L TARBP2 TGFB2 VEGFA VSX1 YWHAH
Column: pone.0123047.s004.xlsx-Table_S3_C5_BP_trt_5_-_trt_0-Unnamed_383
Caption: Romer Biological Process gene set analysis comparing 5 mg/kg morphine (trt5) to control (trt0).(XLSX)  Click here for additional data file

Genes (38): ITGA2 KCNS3 KLRG1 LGALS9 LITAF M6PR MAML3 MC2R MED12 MEIS2 MIF NANOG NFAM1 NFATC3 NFKBIE NPTN OXTR PARP1 PCBD2 PIGB POLG POLH POU3F2 RBM14 RPL26 SET SFN SLC9A7 STAT1 STK17B STK3 TAF6L TBX10 TCF12 TGFB3 VLDLR WDR1 ZIC1
Column: pone.0123047.s004.xlsx-Table_S3_C5_BP_trt_5_-_trt_0-Unnamed_384
Caption: Romer Biological Process gene set analysis comparing 5 mg/kg morphine (trt5) to control (trt0).(XLSX)  Click here for additional data file

Genes (38): CIAO3 ITGA7 KCNV1 LANCL1 LIF LMX1B MALT1 MAP2K3 MC3R MED13 MEN1 MLF1 NFE2 NFKBIL1 NHEJ1 NRCAM P2RX6 PARP2 PEX14 PIGC POLH POLR2K PPARD RBPJ RPL27A SGK1 SHROOM1 SMAD3 STK17A STK3 STK4 TAF9 TBX19 TCF15 TMED1 VWC2 WFS1 ZNF141
Column: pone.0123047.s004.xlsx-Table_S3_C5_BP_trt_5_-_trt_0-Unnamed_385
Caption: Romer Biological Process gene set analysis comparing 5 mg/kg morphine (trt5) to control (trt0).(XLSX)  Click here for additional data file

Genes (37): ITGAX KDELR1 LAT LITAF LRRFIP1 MAP1S MAP3K13 MC4R MED14 METTL1 MNT NCOA6 NFKB2 NFX1 NKX2-2 NRDC PABPN1 PARP3 PFDN5 PIGF POLI POLR2L PPM1D RELA RPL28 SGK3 SHROOM2 SMAD4 STK17B STK4 TARBP1 TAX1BP1 TBX2 TCF19 TNFAIP6 WFS1 YWHAG
Column: pone.0123047.s004.xlsx-Table_S3_C5_BP_trt_5_-_trt_0-Unnamed_386
Caption: Romer Biological Process gene set analysis comparing 5 mg/kg morphine (trt5) to control (trt0).(XLSX)  Click here for additional data file

Genes (37): ITGB1BP2 KDELR2 LAT2 LRP5 LTB MAPK8IP1 MAPRE1 MC5R MED17 MPO MRTFB NCOR1 NFX1 NKRF NKX2-6 NRL PARP4 PAX2 PHF12 PIGG POLL POLR3C PRDM4 REST RPL29 SIK1 SIRT1 SNAPIN STK3 TARBP2 TAX1BP1 TBX21 TBX3 TCF25 TNFRSF11A WNT1 YWHAH
Column: pone.0123047.s004.xlsx-Table_S3_C5_BP_trt_5_-_trt_0-Unnamed_387
Caption: Romer Biological Process gene set analysis comparing 5 mg/kg morphine (trt5) to control (trt0).(XLSX)  Click here for additional data file

Genes (37): ITM2B KHDRBS1 KMT2A LCP2 LTA LTBP4 MAPK8IP3 MAPT MCHR1 MED21 MXD4 NDUFA13 NFYA NKX2-5 NKX6-1 NRP1 PAX3 PCMT1 PHF21A PIGH POLQ POLR3G PRDX1 RFX3 RPL3 SIK2 SIRT2 SNCAIP STK4 TARDBP TBX22 TBX3 TBX5 TCF3 TNFSF10 WNT8B ZNF354A
Column: pone.0123047.s004.xlsx-Table_S3_C5_BP_trt_5_-_trt_0-Unnamed_388
Caption: Romer Biological Process gene set analysis comparing 5 mg/kg morphine (trt5) to control (trt0).(XLSX)  Click here for additional data file

Genes (36): CRIPTO JAG2 KIF13B LEFTY1 LTB LYN MAST2 MCL1 MCM3AP MED6 MLLT1 MXI1 NEUROD2 NFYB NLK NME2 NRP2 PAX6 PCNP PHF5A PIGK POU2F1 PPP1R15A PRG4 RGMB RPL30 SIK3 SIRT4 SOD1 TAF8 TBP TBX3 TBX5 TCF4 TNFSF18 YWHAG
Column: pone.0123047.s004.xlsx-Table_S3_C5_BP_trt_5_-_trt_0-Unnamed_389
Caption: Romer Biological Process gene set analysis comparing 5 mg/kg morphine (trt5) to control (trt0).(XLSX)  Click here for additional data file

Genes (35): CRIPTO JAK2 KIF1A LEFTY2 LTBR MAFA MCM7 MDFI MIA3 MLLT6 MYC NEUROG1 NFYC NLRP12 NNAT NRTN PCDH15 PCSK5 PIGO PIR POU2F3 PRDX2 PRKD1 RIPPLY1 RPL31 SIRT1 SIRT5 SPHK1 TAOK2 TBX10 TBX5 TCF7 TGFB1 TNFSF8 YWHAH
Column: pone.0123047.s004.xlsx-Table_S3_C5_BP_trt_5_-_trt_0-Unnamed_390
Caption: Romer Biological Process gene set analysis comparing 5 mg/kg morphine (trt5) to control (trt0).(XLSX)  Click here for additional data file

Genes (36): JARID2 KIF1B LEPR LYN MAML1 MDFI MDFIC MFN2 MIB2 MMS19 MYO16 NFAM1 NKRF NLRP3 NOTCH1 NRXN1 PCDHB10 PCSK9 PIGS PITX2 POU4F1 PRDX5 PRKRA RNF14 RPL34 SIRT2 SLC25A1 SPI1 TAX1BP1 TBX19 TCEAL1 TCF7L2 TGFB1 TGFB2 TNFSF9 ZBTB16
Column: pone.0123047.s004.xlsx-Table_S3_C5_BP_trt_5_-_trt_0-Unnamed_391
Caption: Romer Biological Process gene set analysis comparing 5 mg/kg morphine (trt5) to control (trt0).(XLSX)  Click here for additional data file

Genes (35): ELOC JRKL KIF1C LGR5 MALT1 MAML2 MDFIC MED1 MIER1 MNAT1 MYO18A NFAT5 NKX2-5 NME1 NOTCH2 NRXN3 PCDHB11 PDF PIGT PLAGL1 POU4F2 PRDX6 RNF4 RPL35 SIRT3 SLC25A15 SLC75A1 SRI TBX3 TCFL5 TGFB2 THAP12 TIA1 TOLLIP ZIC1
Column: pone.0123047.s004.xlsx-Table_S3_C5_BP_trt_5_-_trt_0-Unnamed_392
Caption: Romer Biological Process gene set analysis comparing 5 mg/kg morphine (trt5) to control (trt0).(XLSX)  Click here for additional data file

Genes (36): ANOS1 ELOA KIF20A LHCGR MAML1 MAML3 MDM2 MED12 MIPEP MNT MRTFB MYO18A NAIP NFATC1 NLRC3 NME2 NOTCH4 NTNG1 PCDHB13 PDPK1 PIGU PMF1 POU5F1 PRKCG PRL RORB RPL37 SIRT4 SLC25A4 STC1 TBX5 TCEAL1 TEAD4 TIA1 TRH ZIC2
Column: pone.0123047.s004.xlsx-Table_S3_C5_BP_trt_5_-_trt_0-Unnamed_393
Caption: Romer Biological Process gene set analysis comparing 5 mg/kg morphine (trt5) to control (trt0).(XLSX)  Click here for additional data file

Genes (36): ELOC KALRN KIF3B LIFR MAML2 MAP2K3 MDM4 MED13 MMS19 MNX1 MON2 MYO18A NBN NFATC2 NLRP12 NME5 NPHP3 NTNG2 PCDHB14 PGGT1B PIGV POLR1C POU6F2 PRMT5 RPL38 RPL6 SIRT5 SMARCA5 STX12 TCF12 TCFL5 TFAM THAP12 TIAL1 TRHDE ZNF384
Column: pone.0123047.s004.xlsx-Table_S3_C5_BP_trt_5_-_trt_0-Unnamed_394
Caption: Romer Biological Process gene set analysis comparing 5 mg/kg morphine (trt5) to control (trt0).(XLSX)  Click here for additional data file

Genes (35): CRIPTO ELOB KAT6A KIF4A LILRA1 MAML3 MAP3K13 MECP2 MED14 MNAT1 MRC1 MRPL12 NCK2 NFATC3 NLRP3 NOL3 NPPB NUAK2 PCDHB16 PHB1 PIGY POLR1E PPARD PRNP PROK2 RPL39 RPS6KA4 SIRT6 SMARCC1 SYN3 TCF15 TFAP2A TIAL1 TLR2 TSHB
Column: pone.0123047.s004.xlsx-Table_S3_C5_BP_trt_5_-_trt_0-Unnamed_395
Caption: Romer Biological Process gene set analysis comparing 5 mg/kg morphine (trt5) to control (trt0).(XLSX)  Click here for additional data file

Genes (35): ELOA KAT8 KIF5A LILRB2 MAP2K3 MAPRE1 MED1 MED16 MRPL12 MSC MSR1 NDN NFATC4 NME2 NOTCH1 NPR1 NUDT2 PCDHB2 PHEX PIGZ POLR2B PPARG PROC PRTN3 RPL3L RPS6KA5 SMARCC2 SMG1 SYT1 TCF19 TFAP2B TGFB1 TLR2 TMX1 TSHR
Column: pone.0123047.s004.xlsx-Table_S3_C5_BP_trt_5_-_trt_0-Unnamed_396
Caption: Romer Biological Process gene set analysis comparing 5 mg/kg morphine (trt5) to control (trt0).(XLSX)  Click here for additional data file

Genes (34): ELOA2 KCNH1 KIF5B LILRB3 MAP3K10 MAPT MED12 MED17 MSL3 MST1R MTX2 NDUFA13 NFE2 NOD2 NOTCH2 NPR3 NUP62 PCDHB3 PHKA2 PIM1 POLR2C PPARGC1A PROS1 RPL4 RREB1 SMARCD1 SMURF1 TAC1 TCF25 TFAP2C TGFB2 TMX1 TNF TSPAN32
Column: pone.0123047.s004.xlsx-Table_S3_C5_BP_trt_5_-_trt_0-Unnamed_397
Caption: Romer Biological Process gene set analysis comparing 5 mg/kg morphine (trt5) to control (trt0).(XLSX)  Click here for additional data file

Genes (35): KCNIP2 KLHL2 LILRB5 MAP3K3 MAST2 MED13 MED24 MSTN MTERF1 MXI1 NDUFS3 NFE2L1 NOTCH2 NOTCH4 NR0B1 OPA1 PCDHB4 PICK1 PIM2 POLR2D PPARGC1B PTAFR PTCH1 RPL41 RSF1 SMARCE1 SNRK TAOK2 TCERG1 TCF3 TFAP4 THY1 TNF TNFAIP8 TUSC2
Column: pone.0123047.s004.xlsx-Table_S3_C5_BP_trt_5_-_trt_0-Unnamed_398
Caption: Romer Biological Process gene set analysis comparing 5 mg/kg morphine (trt5) to control (trt0).(XLSX)  Click here for additional data file

Genes (35): KCNN3 KNG1 LPAR2 MAP3K5 MCM7 MED14 MED30 MTCH1 MTF1 MYBBP1A NF1 NFE2L2 NOTCH4 NOX4 NR5A1 OPHN1 PCDHB5 PIGA PINK1 POLR2E PPIE PTEN PTK2B RPL5 RUNX1 SMC1A SOCS1 TARBP2 TCF12 TCF4 TFCP2 TIA1 TNFAIP8 TNFRSF10D TXN
Column: pone.0123047.s004.xlsx-Table_S3_C5_BP_trt_5_-_trt_0-Unnamed_399
Caption: Romer Biological Process gene set analysis comparing 5 mg/kg morphine (trt5) to control (trt0).(XLSX)  Click here for additional data file

Genes (35): FYRD1 KCNQ2 KPNA1 LPAR3 MAP3K7 MDFI MED17 MED4 MUL1 MXD4 MYH10 MYO18A NF2 NFE2L3 NPAS2 NPHP3 NRDC OPTN PCDHB6 PIGB PKN1 POLR2F PQBP1 PTHLH PTX3 RPL6 RUNX2 SMC3 SPRR1A TCF15 TCF7 TFDP1 TNFRSF10D TNFRSF18 UBB
Column: pone.0123047.s004.xlsx-Table_S3_C5_BP_trt_5_-_trt_0-Unnamed_400
Caption: Romer Biological Process gene set analysis comparing 5 mg/kg morphine (trt5) to control (trt0).(XLSX)  Click here for additional data file

Genes (34): KIAA1217 KPNA2 LPAR4 MAPK1 MDFIC MED20 MFN2 MX1 MYBBP1A MYH6 NFIC NFKB1 NPM1 NRP1 OTX2 PCDHB9 PIGC PKN2 POLR2G PRDM1 PTK2B RAC1 RPL7 RUVBL1 SMC4 SPRR1B TCF19 TCF7L2 TFPI TGFB1 TIAL1 TNFRSF18 TNFRSF25 UNC119
Column: pone.0123047.s004.xlsx-Table_S3_C5_BP_trt_5_-_trt_0-Unnamed_401
Caption: Romer Biological Process gene set analysis comparing 5 mg/kg morphine (trt5) to control (trt0).(XLSX)  Click here for additional data file

Genes (33): KIRREL3 KPNA3 LRP6 MAPT MDM2 MED21 MIB2 MYC MYH7 NFIL3 NFKBIE NR0B1 ODAM PARD3 PDC PIGF PKN3 POLR2I PRDX3 PTN RAD1 RPL7A RXRA SMG6 SRP72 TCF25 TCFL5 TFR2 TGIF1 TLR2 TNFRSF25 TNFRSF6B UTS2
Column: pone.0123047.s004.xlsx-Table_S3_C5_BP_trt_5_-_trt_0-Unnamed_402
Caption: Romer Biological Process gene set analysis comparing 5 mg/kg morphine (trt5) to control (trt0).(XLSX)  Click here for additional data file

Genes (34): KL KPNA4 LTB4R MARK4 MDM4 MED23 MIER1 MYCN MYD88 MYH9 NFIX NFKBIL1 NR0B2 ONECUT2 PARD6B PDE6A PIGG PLAT POLR2J PREB PTPRC RAD17 RPL8 RYBP SNAP23 SRPK1 TCF7 TEAD4 TGFB1 THRAP3 TMX1 TNFRSF6B TNFRSF8 VIPR1
Column: pone.0123047.s004.xlsx-Table_S3_C5_BP_trt_5_-_trt_0-Unnamed_403
Caption: Romer Biological Process gene set analysis comparing 5 mg/kg morphine (trt5) to control (trt0).(XLSX)  Click here for additional data file

Genes (35): KLF10 KPNA5 LTB4R2 MATK MECP2 MED26 MINK1 MYEF2 MYL6 MYO6 NFKB1 NFX1 NR1D2 NR1H2 OSTF1 PARP4 PDE6B PIGH PLK3 POLR2K PRKAR1A PYY RAD21 RPL9 SAP18 SNAP29 SRPK2 TCF7L2 TFAM TGFB2 TIAL1 TNF TNFRSF8 TNFRSF9 VIPR2
Column: pone.0123047.s004.xlsx-Table_S3_C5_BP_trt_5_-_trt_0-Unnamed_404
Caption: Romer Biological Process gene set analysis comparing 5 mg/kg morphine (trt5) to control (trt0).(XLSX)  Click here for additional data file

Genes (35): CCN4 KLF4 KPNA6 LTBP2 MAVS MED1 MED27 MKNK1 MYF5 MYL6B NAA15 NFKB2 NKRF NR1H2 NR1I2 OTX2 PAWR PDE6C PIGK PLK4 POLR2L PRKCG QSOX1 RAD23A RPN1 SCAP SOD1 SSH1 TCFL5 TFAP2A THBD TMF1 TNFAIP8 TNFRSF9 TNFSF10
Column: pone.0123047.s004.xlsx-Table_S3_C5_BP_trt_5_-_trt_0-Unnamed_405
Caption: Romer Biological Process gene set analysis comparing 5 mg/kg morphine (trt5) to control (trt0).(XLSX)  Click here for additional data file

Genes (35): CCN5 KLK5 KPNB1 LY6E MBL2 MED12 MED6 MKNK2 MYF6 MYO1E NAA16 NFKBIB NKX2-5 NR1I2 NR6A1 PAPSS1 PAX2 PDE6D PIGO PLOD2 POLR3C PRKCQ RACGAP1 RAD23B RPS10 SCRT1 SORBS1 SSH2 TEAD4 TFAP2B THY1 TNF TNFRSF10D TNFSF10 TNFSF12
Column: pone.0123047.s004.xlsx-Table_S3_C5_BP_trt_5_-_trt_0-Unnamed_406
Caption: Romer Biological Process gene set analysis comparing 5 mg/kg morphine (trt5) to control (trt0).(XLSX)  Click here for additional data file

Genes (34): CCN6 KLK7 KRT18 LY96 MC4R MED13 MED7 MOAP1 MYO6 NAMPT NFRKB NLK NR2C2 NRG1 PAPSS2 PAX3 PDE6G PIGS PLOD3 POLR3G PRPF6 RAD50 RAF1 RPS11 SIGIRR SORBS3 ST3GAL6 TFAP2A TFAP2C TMPRSS3 TNFRSF18 TNFRSF1A TNFSF12 TNFSF14
Column: pone.0123047.s004.xlsx-Table_S3_C5_BP_trt_5_-_trt_0-Unnamed_407
Caption: Romer Biological Process gene set analysis comparing 5 mg/kg morphine (trt5) to control (trt0).(XLSX)  Click here for additional data file

Genes (35): KLK8 LASP1 MADD MCTS1 MED14 MEIS2 MRAS MYO9B MYOD1 NAP1L1 NFX1 NLRP12 NR2F2 NRIP1 PAX1 PAX7 PDE6H PIGT PMVK POLR3H PSMG4 RAD51 RAPGEF3 RPS12 SIN3A SPTA1 STAT1 TFAP2B TFAP4 TMPRSS6 TNFRSF25 TNFSF14 TNFSF15 TNP1 WNT5A
Column: pone.0123047.s004.xlsx-Table_S3_C5_BP_trt_5_-_trt_0-Unnamed_408
Caption: Romer Biological Process gene set analysis comparing 5 mg/kg morphine (trt5) to control (trt0).(XLSX)  Click here for additional data file

Genes (35): KRT1 LCAT MAGI1 MDFIC MED17 MEN1 MTCH1 MZF1 NAGPA NCBP1 NFYA NLRP3 NR5A1 NSD1 PAX3 PCBP4 PDE7B PIGU POFUT1 POLR3K PTF1A RAD51B RARRES1 RPS17 SIRT1 SPTBN4 STK10 TFAP2C TFCP2 TMSB4Y TNFRSF6B TNFSF15 TNFSF18 TP53 WNT8B
Column: pone.0123047.s004.xlsx-Table_S3_C5_BP_trt_5_-_trt_0-Unnamed_409
Caption: Romer Biological Process gene set analysis comparing 5 mg/kg morphine (trt5) to control (trt0).(XLSX)  Click here for additional data file

Genes (35): KRT10 LDLR MALT1 MED1 MED20 METAP1 MTNR1A NAA15 NAPA NCBP2 NFYB NME1 NR6A1 NUAK2 PAX4 PCSK9 PGAM2 PIGV PLAAT4 POLRMT POMGNT1 PYCARD RAD51C RPS19 SIRT2 SRGN STK11 TFAP4 TFDP1 TNFRSF8 TNFSF18 TNFSF8 TNN TP63 XCL1
Column: pone.0123047.s004.xlsx-Table_S3_C5_BP_trt_5_-_trt_0-Unnamed_410
Caption: Romer Biological Process gene set analysis comparing 5 mg/kg morphine (trt5) to control (trt0).(XLSX)  Click here for additional data file

Genes (35): KRT13 LDLRAP1 MAML1 MED12 MED21 MID1IP1 MTNR1B NAA16 NAPG NCK1 NFYC NME2 NRF1 NUP62 PAX5 PDCD1 PI4KA PIGY POMT1 POU1F1 PYDC1 RAD52 RASGRP4 RPS2 SIRT4 SSH1 STK16 TFCP2 TGFB1 TNFRSF9 TNFSF8 TNFSF9 TP53 TP73 YWHAG
Column: pone.0123047.s004.xlsx-Table_S3_C5_BP_trt_5_-_trt_0-Unnamed_411
Caption: Romer Biological Process gene set analysis comparing 5 mg/kg morphine (trt5) to control (trt0).(XLSX)  Click here for additional data file

Genes (35): KRT14 LGTN MAML2 MED13 MED23 MRTFB MUL1 NANOG NCBP2 NCK2 NKRF NME5 NRG1 PAX6 PDCD2 PIGZ PITPNA POU2AF1 PPARGC1A RAD17 RAD54B RBBP4 RPS27 SIRT5 SSH2 STK17A TENM1 TFDP1 TGIF1 TNFSF10 TNFSF9 TOP2A TPP1 TRAK1 YWHAH
Column: pone.0123047.s004.xlsx-Table_S3_C5_BP_trt_5_-_trt_0-Unnamed_412
Caption: Romer Biological Process gene set analysis comparing 5 mg/kg morphine (trt5) to control (trt0).(XLSX)  Click here for additional data file

Genes (35): KRT15 LIF MAML3 MED14 MED26 MLLT6 MYD88 NCBP1 NCKIPSD NCOA6 NKX2-5 NOL3 NRIP1 OPA1 PBX1 PDCD5 PIM1 PITPNM1 POU2F2 PPEF1 RAD50 RAD54L RBBP7 RPS3 SLA2 STAG3 STK17B TGFB1I1 THRAP3 TNFSF12 TOP2A TP53 TRAPPC2 TRPV4 ZYX
Column: pone.0123047.s004.xlsx-Table_S3_C5_BP_trt_5_-_trt_0-Unnamed_413
Caption: Romer Biological Process gene set analysis comparing 5 mg/kg morphine (trt5) to control (trt0).(XLSX)  Click here for additional data file

Paper: PMC4386824 (part 31 of 41)
